Paper: PMC7771703
Source: Rummagene, which extracts columns of genes from supplementary tables. Genes are given as human symbols even where the study used another organism, and not in the table's order.

Column: pone.0244339.s007.docx-0-Unnamed_0
Caption: approximately equal contribution of each of them to the total variability of the traits (**S6 Table**)  Homogeneous groups in latent trait (Fn) variance identified by the post hoc tests.(DOCX)  Click here for additional data file
Genes (5): F2 ATP5PF F7 F5 F3

Column: pone.0244339.s005.docx-0-Factor
Caption: four predictors and the effect of the ChrY*Aut interaction. The results are summarized in **S4 Table**  Effects of the sex chromosomes, autosomes, and parental genotypes on trait expression.Traits are grouped according to their maximal weights in the respective factors (Table 3). F, Fisher’s test; p, the significance of effects of independent variables, including X, the X chromosome; Aut, the autosomes; ♂P, the paternal genotype; and ChrY*Aut, a combined effect of the Y chromosome and autosomes. HC, a group of the traits that were not incorporated in the factor structures with weights higher than |0.5|. Significance values р < 0.05 are in bold. In each group of traits determining the respective factor structure, the lowermost row shows the estimated effects of the independent variables on the given factor.(DOCX)  Click here for additional data file
Genes (6): F3 TCN1 F2 ATP5PF F7 F5
